Gene lists read by software from the paper's tables and supplementary files (Rummagene). Names were converted to human gene symbols, whatever the organism studied; row order is not kept.

Genes (6): CDH6 COL5A2 ITGAV MATN3 PLOD2 POSTN
Column: 12957_2021_Article_2329.nxml--Genes
Caption: Six genes (CDH6, COL5A2, ITGAV, MATN**3**)  Identification of the six ERGs involved in the risk model by multivariable analysis in GC patientsCDH6COL5A2ITGAVMATN3PLOD2POSTN

Paper: PMC8290588
